Paper: PMC4117207
Source: Rummagene, which extracts columns of genes from supplementary tables. Genes are given as human symbols even where the study used another organism, and not in the table's order.

Column: NIHMS578567-supplement-1.pdf-367-Nucleus; NIHMS578567-supplement-1.pdf-369-Nucleus; NIHMS578567-supplement-1.pdf-371-Nucleus; NIHMS578567-supplement-1.pdf-373-Nucleus; NIHMS578567-supplement-1.pdf-375-Nucleus; and 41 more
Caption: lower in energy as compared to 4 in a DMF solvent model, see the **Supporting Information**
Genes (13): BBS9 C12orf57 C2 C4A C5 C6 C7 C9 NUCLEOLIN PLAC8 POLR3H SUPT20H TBL1XR1
